Gene lists read by software from the paper's tables and supplementary files (Rummagene). Names were converted to human gene symbols, whatever the organism studied; row order is not kept.

Genes (11): AKT3, ALK, ERBB2, FAT1, FGFR3, GNAQ, JAK2, MAP2K2, RB1, STK11, TP53
Column: main.nxml--Unnamed_7
Caption: assay is greater than ×500. The coverage of each specific gene is detailed in **Table 6**  Panel Coverage of Each Gene From veladx.comAKT1AKT2AKT3ALKAPCARARAFARID1ABAP1BRAFBRCA1BRCA2CDH1CDK4CDKN2ACSF1RCTCFCTNNB1DDR2EGFRERBB2ERBB3ERBB4ESR1FAT1FBXW7FGFR1FGFR2FGFR3FOXL2GATA3GNA11GNAQGNASH3F3AHIST1H3BHNF1AHRASIDH1IDH2JAK2KDRKEAP1KITKMT2CKMT2DKRASMAP2K1MAP2K2MAP3K1METMLH1MTORNF1NFE2L2NOTCH1NRASPDGFRAPIK3CAPIK3R1POLEPTENRAC1RB1RETRHOAROS1SF3B1SMAD4SMARCB1SMOSRCSTK11TP53TSC1TSC2U2AF1VHL

Genes (32): AKT3, ALK, APC, ARID1A, BAP1, CDH1, CDK4, CDKN2A, DDR2, EGFR, ERBB2, ERBB3, FAT1, FBXW7, FGFR2, FGFR3, GATA3, GNAQ, GNAS, HNF1A, HRAS, JAK2, KDR, KIT, MAP2K2, NOTCH1, PTEN, RB1, SMAD4, SMO, STK11, TP53
Column: main.nxml--Gene

Genes (78): AKT1, AKT2, AKT3, ALK, APC, AR, ARAF, ARID1A, BAP1, BRAF, BRCA1, BRCA2, CDH1, CDK4, CDKN2A, CSF1R, CTCF, CTNNB1, DDR2, EGFR, ERBB2, ERBB3, ERBB4, ESR1, FAT1, FBXW7, FGFR1, FGFR2, FGFR3, FOXL2, GATA3, GNA11, GNAQ, GNAS, H3-3A, H3C2, HNF1A, HRAS, IDH1, IDH2, JAK2, KDR, KEAP1, KIT, KMT2C, KMT2D, KRAS, MAP2K1, MAP2K2, MAP3K1, MET, MLH1, MTOR, NF1, NFE2L2, NOTCH1, NRAS, PDGFRA, PIK3CA, PIK3R1, POLE, PTEN, RAC1, RB1, RET, RHOA, ROS1, SF3B1, SMAD4, SMARCB1, SMO, SRC, STK11, TP53, TSC1, TSC2, U2AF1, VHL
Column: main.nxml--Genes

Paper: PMC9127419
